Gene lists read by software from the paper's tables and supplementary files (Rummagene). Names were converted to human gene symbols, whatever the organism studied; row order is not kept.

Genes (44): KCNQ1 ACVRL1 HNF1A RET APOB RPE65 RYR1 MSH6 MYH7 MLH1 PCSK9 TNNT2 LMNA MYBPC3 SCN5A BRCA1 ATP7B RYR2 ENG MEN1 PKP2 KCNH2 MSH2 BTD TGFBR1 CASQ2 GAA MUTYH DSG2 ACTA2 LDLR TGFBR2 PALB2 PMS2 MYL3 PTEN BRCA2 WT1 APC FBN1 TP53 TNNI3 DSP GLA
Column: CTM2-12-e866-s001.docx-1-Gene
Caption: in the WBBC samples, with 97.3% of these being missense and synonymous variants (Table **S1**)  Supporting Information  Click here for additional data file

Genes (73): GLA STK11 DSP SDHD MYBPC3 BRCA1 TNNT2 VHL PKP2 RYR2 TSC2 PALB2 HNF1A TP53 ACVRL1 MLH1 TGFBR2 MSH6 APC DSC2 SMAD3 MYH11 BMPR1A TRDN ENG KCNH2 RET LDLR FBN1 SCN5A SDHAF2 RB1 OTC PRKAG2 MYL3 PCSK9 ACTC1 BRCA2 RYR1 DSG2 TSC1 TMEM127 MEN1 MUTYH MSH2 MYL2 MYH7 MAX LMNA SDHB BTD CASQ2 RPE65 ACTA2 TPM1 KCNQ1 COL3A1 PTEN TNNI3 NF2 TTN GAA ATP7B WT1 FLNC TGFBR1 SDHC HFE APOB PMS2 CACNA1S TMEM43 SMAD4
Column: CTM2-12-e866-s001.docx-2-Gene
Caption: in the WBBC samples, with 97.3% of these being missense and synonymous variants (Table **S1**)  Supporting Information  Click here for additional data file

Paper: PMC9091982
